Paper: PMC10056166
Gene lists read by software from the paper's tables and supplementary files (Rummagene). Names were converted to human gene symbols, whatever the organism studied; row order is not kept.

Column: ijms-24-05553.nxml--Unnamed_1
Caption: treatment were significantly correlated with an improved survival of head and neck cancer patients (**Table 2**)  Genes whose up- (a) or down- (b) regulation upon treatment with 5 µM CHDI0039 for 24 h in Cal27_HDAC4 promote increased survival in head–neck cancer patients according to analysis by KM plotter database [32]Gene IDSERPINB2NFATC2PLA2G4DCYTH4L3MBTL1IGSF1HIST1H2BDACTBL2MSRB3PIGRTAGLNLRRC4CAMK2A
Genes (13): PIGR, SERPINB2, NFATC2, L3MBTL1, CAMK2A, IGSF1, ACTBL2, TAGLN, CYTH4, H2BC5, PLA2G4D, MSRB3, LRRC4
